Paper: PMC8922946
Source: Rummagene, which extracts columns of genes from supplementary tables. Genes are given as human symbols even where the study used another organism, and not in the table's order.

Column: v1.xml-Table_1-gene_name
Genes (16): ADGRL2, CADM1, CD44, CDH13, CDH15, CDH2, CSPG4, DAG1, ECE1, EGFR, EPHA2, FBLN2, GAS1, GPC1, VASN, VCAM1
